Gene lists read by software from the paper's tables and supplementary files (Rummagene). Names were converted to human gene symbols, whatever the organism studied; row order is not kept.

Genes (312): FCN2, FBLN2, SERPINF2, CD99, A1BG, SFN, TF, MYH9, SHBG, CPN1, SOD1, C7, GC, PRSS3, PTPRF, CROCC, RBP4, FGA, CAP1, APOD, SFTPB, NCAM1, APOC3, C4BPA, FCGBP, PGLYRP2, C1R, COG5, APOL1, PGK1, CD163, PTGDS, C8G, LTA4H, BPGM, C2, SERPINA10, MACF1, C6, SAA2, PPIA, PROS1, CPN2, SERPINA7, PLXNB1, SERPINF1, CFHR1, SPARCL1, F9, PRDX6, LUM, LBP, COL6A1, LGALS3BP, ORM2, APOM, CETP, SPARC, TPI1, GOLGB1, PSG1, F11, PRDX2, LILRA3, ITIH2, GGH, PLTP, CLIC1, ZFHX4, VASN, AHSG, SELENBP1, EFEMP1, SERPING1, GSN, SLC4A1, COL1A1, TLN1, MINPP1, KNG1, VCAM1, IGFBP3, CCDC80, TFRC, ITIH4, CEP63, DAG1, PZP, NFKB2, OGN, HPX, HSPB1, HABP2, CA2, CORO1A, APOA1, HSP90B1, HBM, ACE, LRP1, CFB, FCN3, LCN2, IGFALS, TAGLN, ALB, PTMA, F13B, COMP, FN1, VWF, ICAM2, AMBP, BTD, APOH, C1QC, SERPINA4, MYH15, ACO1, APOA4, FBLN1, THBS4, CHGA, RAD23A, CFP, LDHA, C9, GRIPAP1, EZR, VTN, PRG4, S100A8, LPA, APOC2, CD109, LCAT, IGFBP2, MASP1, APOE, TNXB, ORM1, COL12A1, HP, PROC, ITGB1, VCL, UGP2, S100A12, APOB, SOD3, CALU, C4A, CNTN1, C8B, IGFBP1, CAND1, ANXA3, SERPINA1, AHNAK, C1QA, ANPEP, CAPN2, ADIPOQ, SAMD9L, CHL1, HSPG2, ECM1, PLG, POLRMT, C1QB, TPR, TTN, PRG2, SAA1, FLNB, C1S, LAMB1, GP5, A2M, GAPDH, SAA4, GPI, MASP2, CLEC3B, LYZ, SERPINA6, MBL2, FGB, CDH5, GP1BA, CA1, ENO2, CAPN1, AGT, HBD, LTBP1, QSOX1, ATRN, CD44, BLVRB, PI16, APOC1, C1RL, MMP9, PLEK, MMRN1, SPP1, C8A, B2M, TTR, CLU, NRCAM, MAN1A1, LCP1, C4BPB, TIMP1, YWHAE, SYNE1, SERPINA5, HGFAC, THBS1, SERPINC1, NID1, ENO1, COL11A1, SERPIND1, LDLR, F10, AKAP12, HAGH, YWHAZ, ACTN1, CD93, AFP, TGFBI, CD14, F12, CFL1, CNDP1, CLPX, HBE1, MPO, DCD, CPB2, PPBP, APOA2, CFH, CRTAC1, HBG2, CFD, PROCR, COL5A1, SELL, KLKB1, F5, COLEC11, LTF, S100A6, CP, BCHE, IGFBP6, GPLD1, GPX3, AFM, HBZ, ITIH3, LSP1, HRG, CFHR2, HBA1, MSN, F2, ENPP2, HBB, F13A1, LDHB, S100A9, VCAN, FGG, TNC, CST3, NRP1, TKT, HBG1, C4B, CAT, COL11A2, CFI, SERPINA3, ITGA2B, DSG2, ITGAV, APCS, H4C1, PKM, C5, CLTC, SPTA1, PON1, FETUB, AZGP1, C3, ANXA1, MARCKS, COL6A3, CRP, ITIH1, LNPEP, DNAH3, LRG1, ARHGDIB, POSTN
Column: jciinsight-10-193826-s222.xlsx-f1c_data-genes; jciinsight-10-193826-s222.xlsx-s2a_data-genes

Paper: PMC12288901
